Source: Rummagene, which extracts columns of genes from supplementary tables. Genes are given as human symbols even where the study used another organism, and not in the table's order.

Genes (22): CCL1, CCL11, CCL13, CCL15, CCL16, CCL17, CCL18, CCL19, CCL2, CCL20, CCL21, CCL22, CCL24, CCL25, CCL26, CCL27, CCL28, CCL3, CCL4, CCL5, CCL7, CCL8
Column: ijms-21-05647.nxml--Chemokine
Caption: ten classical receptors of β chemokines. They play a significant role in cancer processes (**Table 1**)  Characteristics of the chemokines discussed in this review, including the impact on the recruitment of cells to the tumor nicheCCL1CCL2CCL3CCL4CCL5CCL7CCL8CCL11CCL13CCL15CCL16CCL17CCL18CCL19CCL20CCL21CCL22CCL24CCL25CCL26CCL27CCL28

Paper: PMC7460668
